Gene lists read by software from the paper's tables and supplementary files (Rummagene). Names were converted to human gene symbols, whatever the organism studied; row order is not kept.

Genes (6): C2 C3 C4A C5 C6 C7
Column: 1471-2164-13-13-S1.XLSX-Feuil1-Unnamed_14
Caption: Among the 6,6**1**  Additional file 1Information on SNP markers included in the GoldenGate array. This file contains the main information on the SNP markers included in the GoldenGate array. It includes GenBank accession number, sequence surrounding the SNPs, SNP position, GoldenGate primers and designability rank, genotyping code, identification of the loci used for the diversity study  Click here for file

Paper: PMC3320530
